Gene lists read by software from the paper's tables and supplementary files (Rummagene). Names were converted to human gene symbols, whatever the organism studied; row order is not kept.

Genes (19): MAST4, ATXN1L, CSTA, CEBPZ, PELI2, H2AC18, PCDH18, GPLD1, H1-2, MRAP, PEDS1, LEP, ATP6V0E2, C6, ZNF33B, ZNF823, ABCC6, ACVR1, H4C8
Column: v1.xml-Table_2-Unnamed_0

Genes (10): HSD17B11, TLR4, HSD11B1, HSD11B1L, ABCA1, HSD17B8, IFNG, RBP4, IL10, SAA1
Column: v1.xml-Table_4-Pathway

Genes (9): HSD17B7, IGFBP3, SHBG, CXCL8, LEP, RBP4, IL1B, IL6, HSD11B1L
Column: v1.xml-Table_5-Pathway

Paper: PMC3738189
